Paper: PMC9973040
Source: Rummagene, which extracts columns of genes from supplementary tables. Genes are given as human symbols even where the study used another organism, and not in the table's order.

Column: jvi.01478-22-s0001.xlsx-Sym_COVID_Quartile_1vs3_DElist-geneid; jvi.01478-22-s0001.xlsx-Sym_COVID_Quartile_1vs3_DElist-geneName_x
Genes (160): KLK10 ABCD1 CD300E RPP14 KSR1 DDX60L RBCK1 CXCL11 ATP13A1 MT2A ZNF891 IFIT3 SETD7 HLCS TRIM22 SCP2 LY6E RUBCN IFI6 DHX58 WARS1 ZNF714 TAP1 STAT1 PARP9 STEEP1 TOR1B MOV10 MAFB LAMP3 CIITA HACD3 RBMS2 SPATS2L CFB STAT2 RSAD2 BST2 UACA WDPCP SPHK1 MX2 GBP4 IFIH1 ZFYVE26 RNF115 MST1R DCBLD2 NAPA UBE2L6 HAPLN3 IL4I1 BATF2 APOL2 CMPK2 GMPR CEP78 IFIT2 TGM2 NUPR1 OAS2 SERPINB9 LGALS3BP SIGLEC1 USP18 DDHD2 GCH1 HERC6 ZBP1 CCDC125 UBA7 OAS1 TMT1A GOSR1 IFIT1 FGD2 SECTM1 NUDT3 CX3CL1 PARP10 TRAFD1 ZNFX1 IDO1 APOL4 KLF6 MYCL ENY2 CNP AHR PARP14 DDX60 STS TYMP RBBP7 NUB1 RIGI KRT17 ZC3HAV1 RHBDF2 CD274 SAMD9L NLRC5 PML OGFR RHOU SKP1 NECTIN2 DCAF16 EHD4 SHFL ISG20 DSTYK PNPT1 MLLT6 MAGT1 TRANK1 SP110 MIB1 MED18 POLR1A LGALS9 EPSTI1 GK5 CMTM4 PLEKHA3 POLR2D SLC12A4 HELZ2 IRF7 LILRB1 IL1RN SLC35E3 APOL3 PLAT CENPC DTX3L OASL ANAPC16 SLC25A28 NUP155 ERLIN2 OAS3 IFI35 XAF1 LRRN2 CA13 MX1 RIN2 LMO2 AKR1C1 CXCL10 SLC25A16 IFITM1 CDKN1A LAP3 ISG15 GBP1 ERICH1 IFITM3 PARP12
